Paper: PMC6080909 (part 1 of 2)
Source: Rummagene, which extracts columns of genes from supplementary tables. Genes are given as human symbols even where the study used another organism, and not in the table's order.

Column: JEM_20171312_TableS2.xlsx-Myc_and_non-Myc_ES_core_geneset-Table_S2_Myc_Kim_et_al_2008_and_2010_and_Non-Myc_regulated_gene_sets_derived_from_Wong_ES_core_gene_set_Wong_et_al_2008
Caption: Table S2 (Excel file)
Genes (123): PRIM1, GSPT2, PLK1, CTNNA1, ZIC3, LMNB1, VBP1, FGFR1, NDUFB7, SOX2, CSRP2, NTHL1, MRPL16, CTSC, NT5DC2, BTF3, MCM2, CDC6, RACGAP1, MRPS17, SQLE, KPNA6, DNMT1, ANP32E, CCNA2, CHAF1A, CDC34, MTF2, SINHCAF, FDPS, TRIP6, BUB3, DPP3, SDHC, POLD1, PIPOX, POLR3K, CDKN1C, DAP3, LYPLA1, HMGB2, OTX2, HDAC1, RPSA, KIF23, ALDH7A1, GNPDA1, SSB, MRPS2, SLC2A1, PDHA1, RPA3, UQCRH, PSMD14, CCNC, RCN2, STIP1, CCND2, AMOTL2, NDUFAB1, KGD4, KRAS, PRMT3, ABCB7, MYC, GNA14, NDUFB8, ETFA, PDPN, RPS27, NDUFB10, ELOVL6, TCF7L1, MAD2L1, ECHS1, CDKN3, NLN, TERF1, UGDH, PHC1, SUMO1, PPM1G, BUB1, BIRC5, RPS16, CCNB2, THOC3, VRK1, JPT1, CRABP2, MSH2, NCAPH, EXOSC7, MAPK13, PDCD2, RFC3, NAP1L1, DEK, UBE2V2, HAT1, ALDOC, MRPL11, NDUFA11, PPP4C, SMC2, SERPINH1, PROM1, DLAT, HADH, COQ3, SPAG5, NDUFA9, TEAD2, GLO1, TTK, LSM10, PSMB5, U2AF1, LSM5, POLE2, TCF19, PSMB6, CDC7

Column: JEM_20171312_TableS2.xlsx-Myc_and_non-Myc_ES_core_geneset-Unnamed_1
Caption: Table S2 (Excel file)
Genes (166): CDCA7, RAD23B, POP7, ADH5, PSME3, CKAP2, RRM1, RPL10A, NUSAP1, PHB1, ATP5PF, NUP107, YAP1, TOP2A, MRPL4, NIPSNAP1, NCBP2, GART, PSMA7, FBL, CKS2, RPS23, EIF4B, RCC1, CCND1, XRCC5, CKS1B, E2F3, PDIA4, NIP7, NUDCD2, KPNA2, CCT5, DTL, IPO9, RCC2, NME4, DARS2, NEK2, CDCA8, EIF4EBP1, RAB34, EIF2S2, LSM4, MID1IP1, ADSL, DHX9, BCAT1, RUVBL1, EXO1, GJA1, BUB1B, RUVBL2, MRPL12, MCM7, RPS12, EEF2, ENO1, TCOF1, AURKB, MRPS28, GEMIN6, SEPHS2, HELLS, NCAPD2, KIF11, CCNF, TIMM44, CYCS, EBNA1BP2, PHF5A, PUS1, RAD18, SNX5, RPS19, MCM5, CDCA5, HSPE1, IARS1, PRDX1, SDHD, TIMM13, NONO, AURKA, BAX, TRIP13, PCNA, BANF1, APEX1, SET, CDCA3, RPL27A, PRMT1, MRPL37, XPO1, EIF4A1, STOML2, BLM, YY1, ATP5PO, ERP29, MCM3, CSE1L, UTP18, KIF20A, HSPA14, DBF4, KIF22, WEE1, PLK4, COX5B, GTSE1, PSMA5, MTHFD2, SNRPA1, WDR77, NDUFS2, RRM2, TMEFF1, RPS3, ACAD8, CDK4, WBP11, SNRPD1, RPP40, GLDC, TGIF2, SS18, NUCLEOLIN, RPS5, CBX3, MRPS30, CHEK2, SMC4, NME2, MRPL15, CHEK1, GMNN, DTYMK, MRPL39, EEF1E1, SLC16A1, NASP, LSM2, CLPP, MRPL13, CDC20, RPL22, MCM4, SNRPA, RPL13, DDX18, PARP1, WDHD1, RNPS1, SLC25A5, TIMM8B, RPA2, MYBL2, RPS8, PABPC1, PA2G4, POLR2F, GNL3, MRPS18B, PRPS1

Column: JEM_20171312_TableS2.xlsx-Myc_and_non-Myc_ES_core_geneset-Unnamed_3
Caption: Table S2 (Excel file)
Genes (80): KGD4, SDHC, CTSC, NDUFAB1, TERF1, PRMT3, MCM2, TTK, JPT1, NDUFB10, MRPS2, NAP1L1, RFC3, THOC3, ETFA, LMNB1, DAP3, HADH, NDUFA9, DEK, ANP32E, BUB1, KPNA6, PSMB5, ABCB7, NTHL1, GLO1, MRPL16, POLE2, RCN2, HAT1, DNMT1, BTF3, RPS16, MSH2, STIP1, PSMD14, DPP3, FDPS, SSB, MTF2, UBE2V2, MAD2L1, MRPS17, COQ3, UQCRH, CCND2, MYC, SMC2, PSMB6, EXOSC7, SINHCAF, LYPLA1, NDUFB8, U2AF1, RPSA, NT5DC2, NDUFA11, PDHA1, SUMO1, CDC34, CCNA2, NCAPH, PPP4C, PLK1, BUB3, PDCD2, PRIM1, BIRC5, CHAF1A, ELOVL6, CSRP2, MRPL11, PPM1G, POLD1, RPA3, ECHS1, GNPDA1, ALDH7A1, LSM5

Column: JEM_20171312_TableS2.xlsx-Myc_and_non-Myc_ES_core_geneset-Unnamed_4
Caption: Table S2 (Excel file)
Genes (126): PRDX1, MRPL39, SNX5, XPO1, GMNN, DDX18, WDR77, PRMT1, PARP1, APEX1, RRM2, ENO1, DTL, RUVBL2, MRPS30, EIF2S2, SET, CYCS, FBL, WEE1, PHF5A, RAB34, AURKA, ADSL, CDCA5, RPS12, DARS2, NUDCD2, MRPS18B, PDIA4, CDCA8, ACAD8, MCM5, CDCA7, PSMA5, CDK4, BLM, HSPA14, SNRPA1, ERP29, RAD18, EIF4A1, CKS1B, KIF20A, NME4, PHB1, CBX3, EBNA1BP2, TRIP13, PABPC1, MCM7, NEK2, SS18, RPL27A, IARS1, PUS1, SLC16A1, POP7, SDHD, RCC2, PSMA7, DTYMK, PA2G4, KPNA2, PSME3, E2F3, DHX9, AURKB, TCOF1, CLPP, MRPL15, MCM4, ATP5PO, NONO, TOP2A, NIP7, MRPL4, MRPS28, SLC25A5, UTP18, BUB1B, SEPHS2, MRPL13, RUVBL1, MRPL12, GEMIN6, WDHD1, ATP5PF, GTSE1, RPS3, RPL22, MCM3, RPS19, RCC1, TIMM13, HELLS, GART, BAX, EIF4B, CSE1L, RPA2, PRPS1, NCBP2, RNPS1, GNL3, NUCLEOLIN, CHEK1, CCND1, NME2, EXO1, NIPSNAP1, KIF11, NUP107, SNRPD1, ADH5, LSM2, CCT5, EEF2, BANF1, SNRPA, PLK4, NASP, RRM1, HSPE1, NCAPD2, RPP40

Column: JEM_20171312_TableS1.xlsx-Fig_1_B_THP1_Pulldown_Targets-Unnamed_1
Caption: Table S1 (Excel file)
Genes (124): GLTP, PHKB, CALML4, ATXN7L1, SART3, JTB, QNG1, SNX9, RGS18, JAGN1, ABCF1, GBP5, RBM22, DAZAP2, AAK1, USP22, TFG, NUPR1, PEAK1, KAT7, ST3GAL6, IRAK4, ULBP2, PDLIM1, ARL15, NME4, RAB11A, TMSB15A, ZPR1, PHC2, PHF21A, PCNX1, INTS14, THG1L, HOXA7, ZCCHC4, ATP5F1C, PAAF1, NR6A1, KCNJ2, PLK2, MRPL39, R3HDM1, CALM3, ZNF780B, SLC48A1, PKP4, RFX7, SPMIP4, ANXA1, NBEAL1, POU2F1, PRDM4, LIPT1, DPH3, PTPN2, TCERG1, PIP4K2A, STK17B, C1orf50, LSM3, DIABLO, GIMAP6, AVL9, TBPL1, RLIG1, SERTAD2, MAPK3, CDKN1B, TSPYL1, SLC61A1, TAF5L, EYS, TMEM216, H1-4, RPRD2, TOMM20, SAMM50, WDR75, C1orf162, SMPD2, KMO, NAA20, EPC2, SLC9A6, ALG5, SMNDC1, EIF3D, PRKAG1, TMTC3, NUP54, WDR82, ALG3, FAM222B, PRPF8, HOXA1, IK, CRYBB1, ZNF484, PRDM1, CPSF7, SPTSSA, SNX11, C16orf46, ZCCHC9, PDE6D, TBX15, EXT1, ZNF770, HAUS2, CPEB3, TMEM126A, HNRNPC, DCP1B, RBMS2, DCAF12, TMX2, LPCAT3, RBM8A, MTF1, TMED2, TTC17, SNX32, LAMP3

Column: JEM_20171312_TableS1.xlsx-Each_THP1_Pulldown_Expt_Targets-Unnamed_1
Caption: Table S1 (Excel file)
Genes (464): ZNF141, PTGS1, ZNF146, MPHOSPH8, ZNF175, FASTKD5, SPATS2, MDM4, NOM1, ARHGAP10, NCF2, NUDT2, AKR1C1, GBP4, POLA1, H2AC14, AP3M2, AVL9, UBE2H, RAB29, HMGCS1, ANAPC5, MTF1, HP, CCDC59, ELOF1, FPR2, ETNK1, DENND1B, TSPYL1, RPL4, TTPAL, BCAP31, PAPOLG, FAM222B, ZNF850, ACSS2, RNF217, MPC1, CRLF3, TRIB1, IKZF1, CEACAM21, SART1, LANCL1, ZNF75A, FBXO38, RPP30, ABCD3, ZNHIT6, SLC9A6, RRN3, RXYLT1, RPL19, LPXN, ATP5F1C, S100A2, EIF4G2, CCDC88C, RNF24, RPS27A, RPS25, F3, GEM, SRP14, ZNF594, PRPF8, BRWD1, UBXN2A, SDHD, DNA2, NARS1, NPL, PMP22, TBC1D22B, HNRNPD, CAV1, NDUFAF5, NUP43, TP53BP1, CAP2, MAP2K6, PCNX1, RPP38, ZNF780A, CDKN1B, ZNF77, MSX2, DCP1B, RABEP1, SIGLEC16, TRIM59, TSPAN31, GNAI2, ALG3, QNG1, GALNT12, SEMA3A, DDHD2, RAB23, SMPD2, EPC2, AAK1, GIMAP6, R3HDM1, TBX20, COIL, TMEM168, NUPR1, ATAD1, UBA7, RNPS1, FABP4, JAGN1, NEK1, SEC23A, ZFP3, PTBP2, PIP5K1A, C18orf21, MTNAP1, CD247, RPL17, PSMD10, RIDA, C3AR1, TMSB15A, PTGR1, CTNS, SEC23IP, MS4A4A, HNRNPA1, TMTC3, MARCHF5, TMX2, KIAA1586, CANX, IPO8, SYMPK, DDX5, DPP8, CALML4, RDH10, ZNF101, IK, NUDT7, LPCAT3, RPS13, MTRF1, PHC2, PDP2, KARS1, ATXN7L1, LRPAP1, SLC46A3, ZCCHC9, SLC26A2, HOXA7, RIOK2, ARMH3, RPRD2, TMEM216, CDK14, KCNN2, NUBPL, THRA, ZCCHC14, FSAF1, KCNJ2, BBS4, RPUSD4, SMPD1, CYTH4, MED18, EIF2AK4, RTCB, ZFX, SESN1, OTUD3, GK3, YEATS4, LRRC57, KAT6B, SC5D, PLK2, ABHD14A, NUP35, SMNDC1, RIC1, FAM117B, RBM26, TNFSF13B, AASDHPPT, FAR2, ZNF670, SEPSECS, SPATA45, WDR5B, TTLL4, LRP6, YY1, CCNA1, AMN1, PHF21A, TAP2, GTPBP8, PARVG, STARD7, ARL8A, TARDBP, TBPL1, ITGA5, FUT8, ABCF3, SEC22A, RPL22L1, DCAKD, MLF1, PRELID2, H3C1, RPS5, GMNN, HUS1B, RASL11A, ANKRD36B, ZNF283, RBM8A, KAT7, ELOVL7, GINS4, SLC25A36, POLR1E, CYBRD1, TFAM, POLR1B, PECR, TMEM120B, ELP2, UBE2W, RBM22, IL7R, PAX9, FBXO42, SLAIN1, PPP1R11, ALG5, DCAF8L2, DPH5, RRAGD, ABHD10, TTC39B, WIPF1, APBA2, C1orf162, SPRYD4, NUDT15, TEX10, WDR82, LRRFIP1, EIF3D, WDR75, FUNDC2, BKGD, ZNF791, GBP2, WDR77, MINDY2, TRMT10C, REEP3, SNX24, AKIP1, CDK12, KIF23, PPIL3, ERCC6L2, COX10, NONO, MFN1, PHACTR4, URB2, GDPGP1, CCL20, GNLY, IFIT3, DPY19L4, ANAPC10, PIR, TFDP2, CD1E, FNTA, RBM18, SLC61A1, POU2F1, GALK2, COQ10B, GBP5, ABCF1, FRYL, ENTPD4, IRAK1BP1, TMEM175, PIP4K2A, PDE7A, CPSF7, LAMP3, CELF2, PRDM2, CSNK1G3, SMIM20, DTNA, PDGFA, OSBPL3, GSAP, LEPROTL1, EXT1, SIMC1, GID4, THBS1, MXD1, NUP54, TTC17, TSPYL5, GDI2, RIBC2, DTD2, NR2C2AP, STEEP1, TAF5L, NF1, PDE7B, TRIM39-RPP21, EFNA5, PPP3CC, MTMR1, COG5, MNAT1, TUBB2B, ZNF805, SART3, FGGY, SAV1, ZKSCAN4, ACAD8, HMGCR, FKBP7, ANKRD18B, LACC1, ZNF25, FBXO11, NPM1, RPL11, CMKLR1, PRDM1, CNPPD1, NAT10, INTS3, TRIM13, RAB9A, RCHY1, PEX12, MIDEAS, BRAF, TINF2, JAM3, LYSMD3, KMO, RAB11FIP2, CD69, IFT57, TIGD7, PIGY, OXCT1, ZKSCAN5, ARRDC4, ZNF780B, JTB, DBF4B, RAD51B, C1orf52, SPIDR, JUN, GPR84, TRAF2, ZPR1, BMAL1, SETDB2, SNX9, PKP4, CXCL8, SCO1, NEMP2, ABHD5, GATC, AKAP12, ZNF211, RALB, TRUB1, LY6G5C, TMEM184C, MT1M, ZNF256, HNRNPM, CAPNS2, DND1, PM20D2, STRBP, MRPL39, TXLNG, DNAJA2, LCMT1, SPTSSA, PDE6D, ZNF777, ILF2, WDR25, CDK7, SLC12A4, ERI2, CENPH, RPL17-C18orf32, PEX2, GGNBP2, RRAGC, ACTR8, SECISBP2, IPMK, ZNF366, TRAPPC6B, PLAGL2, AKR1E2, C6orf52, ANXA1, DICER1, C2CD3, ARL15, NT5C3A, FAM111B, PCDHB6, GSPT1, EXOC1, HOXA1, UGT2A2, KBTBD4, BCL2A1, NOPCHAP1, IKZF5, KIFBP, HMOX1, ENOX2, SNX32, NBEAL1, TYRO3, HNRNPC, EPHA7, EEF1A1, MREG, ZNF484, B3GNT5, LPAR3, GPR137B, NLGN4Y, RNF121, CAPNS1, IL18

Column: JEM_20171312_TableS1.xlsx-Each_THP1_Pulldown_Expt_Targets-Unnamed_5
Caption: Table S1 (Excel file)
Genes (324): CYTIP, MAML2, ARL15, PCBD1, TRAM2, ZNF770, CARF, VPS54, PCNX1, SNAP29, ZMYM5, TAB2, LCORL, CPSF7, CCDC90B, ATXN7L1, PRDM4, OXR1, NARS1, CASP4, HAPSTR1, OPN1SW, IGSF6, NOCT, LSM3, VARS1, PDE6D, SCAI, GOLGA5, HNRNPUL1, ZNF473, C1orf50, TMEM31, NUP54, SLC48A1, KMO, SLAIN2, TESK1, TOMM20, LPCAT3, TTC17, TLR2, SLA, PIP4K2A, ANXA1, SMPD2, ALG3, ASB12, HOXA1, NR6A1, POU2F2, PEX13, TMEM115, TNRC6A, DEPDC5, SMCHD1, APPL2, IGF1R, TMSB15B, POLE2, RPS27A, MEX3C, CD40LG, COX6B1, ZPR1, CEP43, RUFY2, PLP2, SLC10A7, RLIM, RPL34, RAP1A, CNOT11, PLEKHA3, ATP5F1C, SEPTIN4, PDK2, KCTD20, ULBP2, YIPF1, NME4, PHKB, TMEM216, IFIT1, GLTP, TAGAP, IRAK4, PHC2, FAM222B, ATF7IP, DCAF12, C16orf46, TBPL1, LAMTOR1, NR1D1, TCERG1, EYS, KIR2DL3, TRHDE, FNTA, SSBP2, CREB3L1, MRPS28, KCNE1, TFG, MAPK3, TBX15, GIMAP6, PAQR3, JUNB, LRRC28, ALG5, CDK6, TIPE2, ATOSB, ZNF543, PLK2, SAMM50, ZNF780B, STATH, TBC1D14, LGALS2, WDR82, IFI6, RPRD2, DDHD1, TIGD1, TLE5, SART3, FLOT1, LSM2, RPS5, INTS14, SDC3, FDCSP, CXCL11, RAB22A, RBM22, ZNF630, TXNDC16, MITF, YOD1, RCC2, SLC9A6, TMEM154, DDX19A, MFHAS1, AVL9, ZRANB1, TMSB15A, PPIP5K2, GBP5, VANGL1, USP38, DDX19B, LAMP3, CALM3, SCAF11, TMTC3, ANKRD36B, NUPR1, PRDM1, TCP11L1, MANSC1, TOMM34, THG1L, TPD52L2, ECM1, PRPF8, RPS7, LRRC8B, STK17B, ANAPC5, NCOA6, TMED2, EPC2, BHLHE40, KCNJ2, CDKN1B, RAB11A, IKBKG, SNX11, KCTD10, KCNE3, IK, SERPINB10, DNAJB4, ADAP2, LRRFIP2, IKBKE, CANX, ST3GAL6, FYB1, RFX7, PDLIM1, SMNDC1, ZCCHC4, APC, NDUFV3, SGPL1, NDUFB10, CCDC15, USP32, NUDT4, PAN2, TLR4, RELA, VHLL, G6PD, AP3D1, SNRNP200, LIPT1, ATF7IP2, E2F4, RGS18, RBMS2, C19orf53, TENT2, DAZAP2, CYB5R4, RAD23B, SKIL, JTB, CINP, EIF3D, CDK16, SIPA1L2, H1-4, NDUFA12, TMEM255A, ZC3H6, MTF1, ZNF383, ITGB1BP1, NPM1, PRPF18, SMAD5, MUC1, DIABLO, HNRNPK, MAX, PRSS23, HNRNPM, P2RX4, AAK1, SKI, TMLHE, C1orf162, KAT7, CIMAP1C, TIMM9, MBD6, NAA20, RTCB, LCP2, PCGF5, GINS2, SNX32, POU2F1, CNR1, TMEM144, MAP3K12, TMEM131L, PAAF1, CAMTA2, ERC1, MPEG1, PEAK1, LETM2, CRYBB1, ZCCHC9, R3HDM1, ZNF484, CNKSR2, FERRY3, DPH3, PTPN2, SPAG7, VEZT, TSPYL1, RLIG1, CLINT1, JAGN1, DCP1B, ERH, TMX2, SERTAD2, ZNF91, TMEM126A, SNX9, USP22, MRPL39, ZNF382, HNRNPC, PLAGL1, CPEB3, PKP4, RBM8A, C10orf88, TRERF1, PEX3, TAF5L, WDR75, SLC61A1, CD55, CALML4, CFAP97, MAML3, PHF21A, HAUS2, ZSCAN32, TRIM24, FAM168A, QNG1, PRKAG1, RB1CC1, SPP1, CHTF8, RAB2A, CFAP141, OR2B11, HOXA7, ZNF776, SPMIP4

Column: JEM_20171312_TableS1.xlsx-Each_THP1_Pulldown_Expt_Targets-Unnamed_9
Caption: Table S1 (Excel file)
Genes (167): PRDM4, KCNJ2, ALG5, PRDM1, LSM3, CALML4, RAB11A, SERTAD2, LIG4, PTPN2, CNPPD1, SERPINB10, PAAF1, CCDC177, SKP2, NME4, IRAK4, ELOB, APH1B, RTCB, MRPL39, TMSB15A, CISD2, INTS14, APOO, PDE6D, CRYBB1, SLC61A1, GINS2, STPG1, POC1B, VHLL, C1D, PSENEN, ATP5F1C, DPH3, CEACAM6, FERRY3, SLA, CD274, H1-4, PRPF8, RLIG1, ATF7IP2, PKP4, RPS7, FNTA, PCBD1, USP22, TMTC3, PEAK1, PIP4K2A, TOMM20, ZPR1, C1orf162, TXNDC16, YIPF1, RPL39L, NBEAL1, HAUS2, DHRS7, TMEM126A, NEK3, DCP1B, TSPYL1, CANX, TAF5L, MAPK3, PEX13, LYRM1, CALM3, SNX9, ERH, EXT1, PCNX1, SMAD1, COG6, DAZAP2, SPMIP4, CEP15, R3HDM1, POGLUT2, TIMM9, MLYCD, ZNF770, NAA20, KHDRBS1, GLTP, CCDC167, KMO, TMED2, LIPT1, ALG3, ANAPC5, ULBP2, ABCF1, ST3GAL6, SMPD2, RGS18, ST8SIA4, ATXN7L1, EIF3F, SNX11, SMNDC1, TMSB15B, SPTSSA, RNPS1, TMEM216, TAS2R14, SNAI1, C16orf46, SGMS1, WWC1, THG1L, RPS5, HNRNPM, RCVRN, WDR82, C1orf50, ANKRD49, RPL6, RBMS2, DCLRE1A, PRKAG1, PGAP2, KAT7, PDLIM1, SPAG7, HNRNPK, NR6A1, IFTAP, STK17B, HDIP1, EIF3D, TFG, CFAP141, ASF1A, YAE1, ZNF616, QNG1, DCAF12, PLK2, LRRFIP1, SAMM50, CPEB3, GTF2E1, ZCCHC4, PHKB, TCERG1, METTL25, JAGN1, CDKN1B, SLC48A1, TBX15, PDZD11, DIABLO, SART3, EYS, HNRNPC, PPIP5K2, RFX7, ARL15, ZMYM5, ARF3, BTD, HOXA1, HOXA7

Column: JEM_20171312_TableS1.xlsx-HEK293_Pulldown_Targets-Unnamed_1
Caption: Table S1 (Excel file)
Genes (628): BLM, OMA1, ARGLU1, FASTKD1, IMPACT, TMLHE, UCHL5, DLG1, LEAP2, FSBP, UTP15, MDM4, CENATAC, LUC7L3, KAT7, GK5, DRC8, ZMYND11, PIP4K2A, CSPP1, SLC9A6, STK17A, GPCPD1, MEF2C, CTDSPL2, UBE2E1, KLHL27, PLA2G7, ATXN2, FAM135A, ZNF287, COA6, ZC2HC1A, MTRR, IRAK4, C2orf15, TRAPPC13, CKAP2L, TMSB15A, TMED2, SLU7, SLC49A4, ZNHIT6, ABITRAM, NEFM, CSNK1G3, C18orf21, WIPF1, DLGAP5, TMEM167A, EXTL2, ANKEF1, RWDD3, WWP1, WBP4, KPNA3, SHOC2, BCAS2, TMOD3, ADAM23, PALB2, OLA1, INTS12, CEP295, NUDT7, DPY19L4, PTBP3, CENPN, DNAJC10, RTCB, GOLGA5, RBM8A, ARL13B, ZNF852, SHTN1, DDX10, PSIP1, AHR, CCP110, NBEAL1, RAB8B, DSCC1, ZNF507, RWDD1, MRPL35, BBS7, ZNF146, EIF4G2, TIAL1, MCM9, NDUFA6, IFNAR1, PHACTR4, NHLRC2, ZNF770, ZYG11A, HBS1L, ZNF845, FANCL, KYAT3, HAND1, HOXA7, MRPL1, DENND2C, ATXN7L1, N4BP2L2, SASS6, APPBP2, EXOSC1, NOP58, SKAP2, DICER1, HOOK1, HP1BP3, LIMA1, RPS5, CACNA2D1, HERC4, SLC41A2, THOC7, PRKAR2B, TCERG1, EFCAB10, GPATCH11, DZIP1, CNIH1, KLHL28, RAP1A, IGF1R, DNAJC1, HMGN5, WDR75, ARHGAP19, SUPT3H, USF3, MPC1, RPE, TMEM106B, UQCC1, RLIM, CENPQ, REST, CENPU, KPNA5, TRMT10B, XPNPEP3, LYAR, UBLCP1, CIRSR, CEP44, LYRM2, ULBP2, PDE12, SH3D19, GAGE12C, PDE6D, CCNT2, TMEM184C, ZFR, RAB39A, EXOC1, TGS1, LRCH2, UEVLD, EIF2A, INTS13, POLE2, GTF2H1, TMEM117, MTIF3, FOXJ3, STEAP1B, GALNT7, NOC3L, C17orf75, FKTN, CDC7, SOS1, IMPA1, SUGT1, CCNB3, CDKN3, ZNF557, RNASEH2B, PLK2, SKA3, NAA15, SNAPC5, PAPOLA, KXD1, BLTP3B, ITGA4, HAUS2, HAUS1, OFD1, TMEM126A, RTKN2, GLTP, PAK1IP1, ATAD5, UBXN4, ASNSD1, MTIF2, HNRNPD, PIAS1, MOB4, CAPN7, ZNF326, RARS2, SMCHD1, NDUFV3, RAD51AP1, SEPTIN7, YTHDC1, SENP1, ORC2, CHUK, SECISBP2, ANAPC5, ERCC4, MTNAP1, SENP6, FNTA, STARD7, HERC5, ENOX2, HSDL2, VTA1, FNBP1L, HOXB7, NUP54, NPIPB7, CCNE2, LRRC40, CNOT7, SAMHD1, ERI2, TRAPPC6B, ZNF320, PMS1, CPAP, GABPB2, LETMD1, IPO8, SNX2, VEGFC, AASDHPPT, PRRG1, GKAP1, H3C1, GPALPP1, GLMN, IK, MAP4K5, ZBTB35, CANX, DNA2, PCBD1, KIF11, ZNF587B, TMPO, WDSUB1, RUFY2, RYBP, PCNP, CFAP36, RAB11FIP2, TBC1D31, BEX5, DNAJC21, BIRC2, TMEM126B, ATP6V1C1, LYRM7, RNGTT, ZW10, NSUN6, XRCC4, TCEAL4, CDK14, NARS1, CLSPN, ANLN, CASK, KCTD7, HNRNPC, RNMT, SPDL1, SMNDC1, CUL3, ORC5, E2F5, RBM34, WNK3, ERC1, SNAPC1, GTF2B, SPTSSA, PHF21A, SLC16A4, CCDC77, WDR89, DYNC1LI2, LTV1, R3HDM1, STXBP3, LIN28B, MAN1A2, DDX46, USP33, CBX3, GOLIM4, FAM204A, IFT57, ORC3, USP22, VAMP7, RPAP3, ERO1A, ITFG1, MYSM1, SPATS2, SNX4, RPL17, ANAPC4, RPP25L, ASAH2B, KRAS, TRMT13, CLPX, RBM27, RO60, MITD1, DMTF1, NOL10, SLC39A10, EXOC6, SART3, TBL1XR1, GALNT1, RIOK3, LIN9, ZDHHC21, KRCC1, THAP1, NECTIN3, CAMTA2, SNRPA1, IDE, POLB, APOOL, ZCRB1, SP1, LRRC28, PTPN2, WWC2, NDC80, ABCF1, HORMAD1, RSBN1L, EMP2, PDCD5, UFL1, ZC3H8, DCLRE1A, GPATCH2, GPD2, TTC1, KRR1, RINT1, GK3, METTL25, YLPM1, SPAG7, SRSF12, HOXC8, CAVIN4, TRIM24, NUCB2, LY75-CD302, LACTB2, FYTTD1, DERA, EIF3F, RAB13, JMY, C9orf72, ATAD2, CAPZA2, MPHOSPH10, CHM, SNX6, PDCD4, PPP2R3C, WAPL, COPS2, ZMYM1, MAP7D3, ZFP62, DDX52, PACRGL, AFG1L, GPBP1, FERMT2, SLF1, WASHC3, ADAT1, PRDM4, MYBL1, BBX, LPGAT1, CIP2A, LRRFIP1, EXOC6B, ERP44, MGME1, DORIP1, CTNNAL1, NKAPD1, NSMAF, SGO1, PRPF8, TAF1D, PEX3, NTAN1, PKN2, TMCC1, RIMOC1, MTF1, KLHDC10, TOPBP1, SLC25A3, DNAJB4, NUF2, ZCCHC9, CLOCK, PUS3, SUPT20H, EXOC5, VRK2, EMC2, NUMBL, CCDC125, QSER1, EEIG2, SWI5, ZNG1F, DCAF16, EPC1, MLLT10, HNRNPM, C3orf38, NFU1, CRBN, FRG1, RPS14, RPAP2, MIOS, MTDH, PPP1R21, ARF1, HMMR, MPHOSPH6, MRTFB, ZNF280B, MIER1, LRRFIP2, NSL1, TERF1, ARL15, ESCO2, HCFC2, SNX32, RPL11, HSPA4, LRRC37B, RBM11, NUFIP1, MMGT1, CWC15, TC2N, FAM227A, CCDC15, PNN, FIGNL1, KIAA1586, COPZ1, SKA1, MAPK1, ACSL3, C21orf91, CEP63, LYSMD3, ANKRD61, CCDC34, TMEM131, PICALM, TTC33, PIBF1, MMUT, DENND6A, SHPRH, RPS25, MFN1, SAV1, UPF3B, HOXA5, RPS27A, RTF1, UBXN2B, NDUFAF2, LMAN1, DTD2, EIF2AK2, KIF2A, OPA1, NEMP2, TMEM161B, TADA2A, SLC4A1AP, LIMS1, CEP15, ASF1A, CAST, NPM1, REEP3, C6orf62, MELK, FAM171B, SUZ12, EPC2, NMT2, MTF2, ACADL, USP15, AVL9, TFDP2, SRFBP1, GRHL1, STX17, JAGN1, LNPEP, MPHOSPH9, CCDC59, SLC25A16, PRIM1, RSRC1, TENT2, PAPOLG, RDX, RHOA, PXK, FBXO11, CRYZ, MTREX, SANBR, MAGOHB, GALNT13, DOCK11, TMTC3, PRKG1, EIF3H, SENP2, HOOK3, CCDC91, HOMER1, PLCL2, SNX14, PHC3, STRBP, NAA20, IKZF5, RSL1D1, TAB2, SRP72, HNRNPK, DPH3, ARF3, DCAF17, ZNF140, MOSPD2, TUBD1, GUF1, HNRNPA1, RNPS1, LCOR, ITGB3BP, RLIG1, PRDM2, TANK, MSANTD4, ZWILCH, MRPL39, CDK8, SYAP1, WDCP, RAD18, POC1B, TIMM9, DSG2, CWC27, EPHA7, ATP5F1C, DCP1B, ELAPOR2, FAM76A, MAPK1IP1L, DCUN1D1, BPNT2, TNIK, RPRD2, NHLRC3, KARS1, SNAP29, EDRF1, C6orf120, EIF2S2, CD209, GID4, PUS7, MARCHF7, LRIG3, GNG5, CDKN1B, ZNF789, PPWD1, WDR45, NSRP1
